Source: Rummagene, which extracts columns of genes from supplementary tables. Genes are given as human symbols even where the study used another organism, and not in the table's order.

Genes (322): KDM4C, NEK6, SLC5A1, HCAR3, SLC16A3, XDH, PTPN7, HPGDS, CA14, APEX1, HCK, GFER, SRD5A2, PTGS2, EIF2AK1, IMPDH2, KDM5B, CALM1, HDAC9, NR3C2, DRD2, TNKS2, CHRNA5, HTR2A, ABCC1, ROCK1, PLAA, UGT2B7, SLC6A2, TOP2A, NFE2L2, SLC22A8, AHR, KDM4D, PDE5A, CYP11B1, IL2, ERCC1, SLC5A2, HSD17B3, TUBB1, NOX4, HIF1A, ALPI, HSPA1A, CISD1, CA12, KMO, FNTA, MAPK8, CYP26B1, ADORA1, TRPV1, MCL1, PARP15, TRPA1, CYP27B1, HCRTR1, SLC29A1, KDM3A, RELA, KDM2A, KLF5, SELE, NR0B1, CAPN1, LTB4R, PTPN11, EPHX1, KDM5C, MAOB, CYP24A1, CYP3A4, IMPDH1, CASP3, SLC6A3, KCNA5, ADRA1B, ERCC4, PLA2G1B, ANTXR2, HDAC7, ADORA2A, TRPM8, MPO, CDC25B, COMT, MAOA, BACE2, THRB, CA3, TNFRSF1A, RARB, CAPN2, FOLH1, MMP16, PRKCA, HMGCR, MB, THRA, MTNR1B, ESRRB, CYP1A1, EGFR, ADRA1A, CYP2C8, ALOX15, MAP2K1, PIK3CA, P4HB, AKR1C4, GRK6, PARP10, DUSP3, NR4A1, STS, MMP13, QDPR, CCR4, HSD11B1, ENPEP, CA9, ALOX5, RHOA, KLK14, RNASEH1, YWHAG, SLC28A3, HTR4, GPBAR1, EPHX2, NTRK1, POLH, ACHE, STAT1, HDAC1, KDM5A, ESRRA, AURKA, ST6GAL1, ABCB1, CASP7, PDE4B, NQO2, CYP17A1, CCNB3, ESR1, F3, CCNE2, PGGT1B, MPG, RARA, CA6, CASP6, SIGMAR1, HSD17B2, PSEN2, MMP7, FOS, FFAR1, ADRA2C, HIF1AN, KDM2B, CA4, CREB1, AURKB, PTPN6, HTR6, KLK5, STK17B, CTBP2, NFKB1, CYP11B2, PTPN2, MDM2, RBBP9, EIF4A1, ABCG2, CBR1, KCNN4, JUN, P4HA1, RET, ERBB2, JAK2, SIRT2, ADRA2B, MET, DAPK1, CA7, CES2, JAK3, RPS6KB2, HSD17B1, PDK3, SLC16A1, APP, SLC22A2, GRM5, FABP4, HCAR2, PTK2B, CYP1B1, CA5A, VEGFA, ELAVL1, MIF, G6PD, CYP1A2, TERT, MYOC, CXCL12, SLC7A11, KDM4A, SHBG, ESRRG, TRPM2, TAS2R31, BCHE, PTGES, TTR, AKR1C1, CYP2C19, NQO1, BACE1, HPSE, PAM, HSP90AA1, MYLK, MTNR1A, CDC25A, ADAM17, P4HTM, HTR2C, AKR1B10, HCRTR2, FUT7, TLR9, MAPT, BRAF, CHEK1, DNM1, ALDH2, FTO, ACP3, CSNK2A2, ALPL, DHODH, AKR1B1, GPR35, ESR2, SLC6A5, SLC5A4, MMP12, MMP8, PPOX, NR4A2, GSK3B, KDM6B, GABRG2, AR, AKR1C2, TPMT, DUT, GRM2, TBXAS1, PDK4, RARG, CA5B, HDAC5, HDAC2, LPAR2, NR1H4, QRFPR, CYP19A1, PTGS1, PKN1, ALOX12, CSNK2A1, SLC22A6, GNG2, ELAVL3, HDAC8, ADRA2A, SERPINA6, ACP1, TYR, KDM4E, CES1, PTPN1, CTSB, CDC25C, HMOX1, KLK7, ERN1, GLO1, KDM4B, HSD11B2, ADRA1D, CA13, LRRK2, POLB, MMP1, PER2, CA2, GSTA1, CNR2, AKR1C3, ADORA3, PTPN22, DAO, MMP9, PHLPP2, GNB1, IKBKG, MMP2, FAAH, CTSS, TAAR1, CA1, POLI, CBS
Column: 12906_2023_4315_MOESM5_ESM.xlsx-Sheet1-323_targets_co-existed_in_all_herbs
Caption: candidate components co-existed in two or more herbs (Fig. 3A). For example, dibutyl phthalate (MID010**5**)  Additional file 5

Genes (816): TNFAIP3, IL13, ITGA2, DCLRE1C, STAT6, MMP8, IRF3, VCAM1, KLRC1, HMGB1, IRAK4, BANK1, EDN1, PRTN3, C5, CD70, AIM2, IL2, STAT5B, MTOR, PSMB8, PDCD1, GUSB, NOTCH1, VWF, IL21R, FASLG, IKBKE, ATM, OSM, KLRD1, BMP5, PTGES, MMEL1, PPARA, LRP5, CSF2, AIF1, CYP3A4, APOB, CIITA, LRBA, JAZF1, BSG, PIK3CG, DNASE2, IL17A, COL9A2, CD226, BTK, SAA1, TCF3, MSH5, IL1B, PRKCB, FPR2, TREX1, HMOX1, CYP2D6, THBS1, CD36, IL38, CXCL13, MAPK1, UBE2L3, IRF8, LGALS1, ENG, ELMO1, HNRNPC, CCN6, NOD2, ADAM15, MTR, MMP9, TIMP3, CCN1, ANXA2, TNFRSF10A, TNFSF15, CREM, TNFRSF10B, TNFRSF9, CTSL, JAM3, ANPEP, GHSR, DPP4, HSPD1, IFIH1, FADD, CD244, VEGFA, SELE, CASP3, CYP1A1, CCL2, CCL18, PTH, HP, TREM1, TSPO, MPIG6B, C4B, JAK2, LGALS8, IL27, HAVCR2, LBR, CD8A, SUOX, CCL8, PRKCH, RO60, CDK4, GDF5, IFI16, HLA-C, TLR5, MYD88, LCE3B, DNMT1, NFKBIE, P2RX7, FGF2, TRAF3IP2, HLA-DRB5, C4A, TBX21, LCK, FCRL3, CCL22, MICB, CXCL1, ZFP36, IL2RA, ACP5, ARL15, TNFRSF25, OLIG3, DNASE1, ADAMTS5, IL7R, CREB1, F2RL1, FRZB, CDK6, FLNB, IL10, GPSM3, TXN, S100A4, MUC1, CAT, VIP, SAA4, LOC102723407, DHFR, CD247, HLA-DQA2, ANXA3, FGFR3, ADAMTS7, EEF1A1, TLR2, PRL, CASP7, IL34, C5AR1, ANKH, SIGLEC1, MBP, CX3CL1, CD14, ADAMTS4, ANGPT2, IGFBP3, IL18, ACP1, TSLP, ZAP70, RNASE3, ALOX5, CILP, CST3, TRPV4, SOD1, REL, SPP1, ADAMTS12, PTPN11, ZNF334, PPIA, PLB1, IL18R1, STEAP4, HLA-DPB1, KIR2DL3, IRF4, VDR, CXCR1, CFLAR, FOS, ABCG2, IL37, NOS3, TNF, BACH2, GP1BB, CTLA4, DKK1, LEP, CD2, NPPB, SERPINA3, CTSB, CXCL12, S100A8, AGER, ADAR, IGF1, EGR1, SSB, RUNX1, KIT, PRF1, MTNR1B, BLK, DUSP1, SERPINH1, MACIR, CD4, FN1, CCR1, IL15, IL10RB, TGFBR1, GSN, CD27, HLA-DPA1, RFC1, MCL1, TNFSF4, IL1RN, PARP1, TYK2, LECT2, CD44, TRB, IL11, MET, NFATC1, HRH4, F2, AKT1, IL17F, IL19, SQSTM1, IFNGR2, IL21, SH2D1A, TNIP1, MAPK14, MMP19, IRF1, ADORA3, GRN, IL1A, SHBG, SELL, SLC17A5, IGF2, AICDA, ADA, AIRE, EGF, PECAM1, NR4A2, FOXP3, TNPO3, CRH, TEK, HLA-DQB2, ICOS, TNFRSF11B, TXNDC5, LCE3C, PTPN22, PTHLH, GTF2I, HAPLN1, MAPK10, WNT1, ERAP1, CCR6, PRSS2, FOLR2, IFNL1, ATG5, PTEN, FSTL1, CD58, ADORA2A, IL6R, PTPN2, AHSG, CYP21A2, FBN1, PRRC2A, GZMB, SLC11A1, CD55, GPI, GCH1, IFNA1, TLR4, IL20RB, PADI4, TACR1, ITPA, HLA-DRA, CDK2, IL18RAP, LGALS2, BIRC5, SOD2, PLAUR, SLC19A1, HDAC1, TLR3, AR, ADRB2, BDNF, LGALS9, MTHFR, CHUK, MECP2, TNXB, COX5A, SRF, CD80, RARRES2, CASP8, CD68, CCL11, MMP14, INS, FCGR2A, MUC5B, ADAM10, CALCRL, GSTP1, LBH, LTB, MTRR, SMAD3, BCL2, UNC13D, IFNB1, ELANE, IFNG, ICAM1, CSF3, NAMPT, COL2A1, CHI3L1, ACE, IL10RA, GSTM1, NOD1, HFE, NTRK1, JAK1, HAMP, PADI6, TNFRSF6B, TLR7, RAB27A, SYVN1, MDM2, RNASEH2B, CXCL8, TNFRSF8, ACAN, CCR2, RASGRP1, XRCC1, GATA3, IL17RA, MIF, FCGRT, IL22, HPRT1, KIR2DL2, TNFRSF14, CX3CR1, CASP10, CARD8, DDX39B, TNFRSF17, CD209, BGLAP, AHR, DHODH, PLA2G4A, UBASH3A, PPBP, IL12RB1, MMP10, TNFRSF12A, TNFRSF1B, CD69, GHRL, FAM107A, TGFB2, CSK, SRC, SAA2, F3, CCL19, CXCR4, IFNGR1, GGH, RORC, IL6, TNFSF12, HSPA5, CDH11, BAX, PIK3CD, FLNA, CARD9, NT5E, CXCR6, PTPRC, IL6ST, TF, CCL7, CSF1, CLU, NFKB1, CD1D, LRRK2, ENPP1, POMC, HLA-DMB, SERPINA1, AMPD1, LACC1, TPO, AFF3, NPSR1, MPO, CR1, GDF15, CCR7, MMP2, S100A9, NFKBIA, PLCL2, WDFY4, NGF, PLA2G10, BMP2, ERAP2, SPRED2, VTCN1, ERBB3, STAT4, COG6, EGFR, PLAU, CXCL11, CXCL2, HAS1, CAMP, ELN, ESR1, CCL13, PTX3, NOS1, RAD51B, CXCL10, HLA-DMA, CAST, C3, PHTF1, ASAH1, DNASE1L3, CASP1, IL9, ITGAM, SERPINE1, IGF1R, CCL3, CXCL9, CYP2C19, FCGR2B, CCL26, CFB, CD28, IL22RA1, STAT1, TPMT, CCR4, FADS1, NFKBIL1, CXCL16, SELP, CD83, PTGS1, ITGAX, PTGS2, DDR2, COMP, MMP13, RSBN1, CXCR5, CHRM3, MAPK8, CD5, IDO1, RIPK1, ATIC, IL5, IL4, CNR2, IKZF3, ACTA2, PRKCQ, APOE, RELA, ICAM3, CALCR, CD79A, IL4R, IL23R, ANGPTL4, HLA-DRB4, TNFRSF11A, ADM, PPARG, CCL21, MAP2K4, CCL17, IL20, VEGFC, ITGB1, CD276, ABCB1, LTA, CALR, TNFSF14, CD163, PRG4, DNTT, COL1A1, FCGR1A, PSTPIP1, COL1A2, B3GAT1, CCL4, SH2B3, FLG, SLC22A5, FAM167A, CD59, IRF5, TP53, CD40LG, TLR8, SFTPD, MYC, IL16, VIM, XIAP, IL17B, SOCS1, PLD4, ITGA5, SPARC, HLA-A, ARID5B, JUN, PON1, KITLG, TRPS1, MS4A1, ADAM17, TIMP1, CCR5, IL7, PLA2G2A, TAC1, HLA-B, ADRB3, CD19, RAC1, CCL5, TRIM21, PRDM1, APOA1, HMGB2, HLA-DQB1, SUMO4, ANXA1, TRPV1, CXCR3, PRDX5, PADI2, GNAQ, TNFSF11, TAP2, HLA-DRB1, FLT1, B3GNT2, GSTT1, CD86, MAP2K1, POU3F1, IL1RAP, IL24, MMP1, TERT, FOXO1, THBD, CLEC16A, FGFR1, SLC22A4, DEK, TLR9, SOCS3, TNFRSF18, GZMA, S100A12, NLRP3, TNFRSF1A, IL2RB, JAK3, CD40, ALOX15, LBP, HLA-DQA1, CYP1A2, TGIF1, APRT, SDC3, CCN2, SIAE, ASPN, TYMS, CCL20, KDR, PDE2A, LTBR, TAGAP, NFE2L2, TNFSF13, PHF19, TAPBP, FCER2, CP, ITGAV, STAT3, TNFSF13B, CD22, CD38, RBPJ, MMP3, HLA-G, FCN2, REN, TGFB1, IL23A, BMP6, CXCR2, LGALS3, BLTP1, KLF12, ETS2, PSORS1C1, KIR2DS2, PGR, MBL2, NLRP1, A2M, CRP, FCGR3B, IL26, TRAF1, ANGPT1, PTGER4, DPEP1, CYP19A1, SERPINC1, CD274, APOM, PGF, RETN, TSBP1, LPIN2, TGFA, NOS2, CR2, SUMO1, HGF, CYP17A1, BPI, HIF1A, TLR1, VTN, IKBKB, SIRT1, KLRK1, ALPP, HNRNPA2B1, TAP1, ICOSLG, IL3, TIMP2, HTR2A, MEFV, IRAK1, CAV1, NAT2, GC, ITGAL, PSMB9, IAPP, ADIPOQ, CFH, IL18BP, BCL2L1, SAAL1, ETS1, MMP17, TNFRSF13B, CCR3, HSPA4, TNFAIP6, FGF1, NOTCH4, ADGRE5, PXK, TYRO3, ESR2, ADAD1, PLAT, IGFBP1, IL33, TIE1, KRT5, FCGR3A, LILRB1, LGALS3BP, CA2, IL12A, ALB, FPGS, LCN2, ELAVL1, TBX1, BTNL2, IL1R1, NR3C1, HSPA8, CDKN1A, SUPT20H, TNFRSF4, BMP4, RAG2, RAG1, BRD2, TNFRSF13C, ATXN2, HTRA1, KIR2DL1, CXCL5, HLA-DOA, COL11A2, TNFSF10, SOST, MAP3K7, ANXA5, BCL6, MMP7, ITGB2, IL17D, VIPR1, SLC26A2, MMP15, CSF1R, MICA, GPT, TRAF6, CEBPB, ENO1, HAVCR1, ANKRD55, EPO, TTR, LIF, ITGA4, IL15RA, KIF5A, MMP12, LPA, MSN, BTLA, IL32, CTSK, FAS, IL12B, CARD14, VAV1, CCRL2
Column: 12906_2023_4315_MOESM1_ESM.xlsx-RA-related_pathogenic_genes-844_RA-related_pathogenic_genes
Caption: Potential RA-related pathogenic genes were identified using the GeneCards and DisGeNET databases. **1**  Additional file 1

Genes (961): RELN, PFKM, AMPD1, PROCR, FRZB, ICOS, CCR7, TMSB4X, EDN1, PLD4, HNRNPC, CD209, RPA3, GNAQ, PLA2G2A, MSN, IL20, LSM2, GPX3, NAMPT, SERPINE1, IFNB1, OLIG3, TYMS, CCR4, PECAM1, PRL, COPA, CXCR2, IL18, TLR4, BCL2L1, RNPC3, JAZF1, NOS3, MAP3K1, ADAR, MMP8, CX3CL1, F3, SLC11A1, ADIPOQ, YWHAH, CR1, HNRNPA2B1, IRAK1, PSTPIP1, ZAP70, CXCR1, NFKB2, KRT5, SAA4, TF, CCN6, LEP, F2, EGFR, HLA-A, HMGB1, PTGER4, EPO, CD244, CYP3A4, NFKBIA, CD5, CXCL8, NLRP12, TSLP, TGFBR1, SPTAN1, RELA, NT5E, PRRC2A, BRD2, HP, FLG, MAP3K14, CFI, PPP1CA, HGF, HSPA8, PPP1CC, CD4, ATRIP, SOST, MAP3K8, GLA, DDX39B, LTF, STEAP4, RETN, TYRO3, FOXP3, VIM, SOCS1, IL22, IBSP, VIP, CYP2C9, TNFSF4, IKZF3, CRLF1, APRT, MBP, CHRNG, CCL3, MAPK10, SH2D1A, C4B, LTB, NAGLU, PTPN12, NPSR1, HLA-DQA2, RORC, IFNGR2, CXCL10, CD86, TRAF6, CD8A, TRPS1, CCL8, BLK, CD226, IL34, MAP3K7, JAK2, CCRL2, IL2RB, ITGB1, ACP5, TRIM21, BANK1, CDK6, ABCC1, ANKH, MTR, TNFRSF1A, TNFRSF14, FAM107A, TNFRSF8, PLAU, C3, SLC17A5, CD40LG, SRC, NLRP3, TLR8, PTGES, ITLN1, ABCG2, PSMB8, DEFB4A, HLA-DMA, LPA, CXCL16, F2RL1, TNFRSF11B, BCL6, PON1, MTOR, CREM, SPRED2, CPT2, XIAP, RHOA, HLA-B, POMC, KLRK1, KRT18, SLC22A5, TACR1, MAP2K1, TNFSF13B, RSBN1, SLCO1B1, FTH1, TBX21, CHUK, GSN, MUC1, TGFB1, CILP, PHTF1, IL23A, MMEL1, IAPP, THBD, BSG, COMT, PADI4, PIK3CD, DPEP1, NFKBIL1, IL18BP, HLA-DOA, ADAM10, DNMT1, CYP17A1, NLRP1, TRB, MPIG6B, AKT1, ELAVL1, MUC5B, KIR2DL3, PTPN22, CDK4, KLRD1, CASP1, ETS1, ATIC, UNC13D, GC, IL4R, KIT, CTSB, HRH4, TYK2, LOC102723407, FCER2, CSF2, ADM, CHI3L1, IL4, PRKCD, PLA2G10, LEPR, WAS, SERPINH1, ZNF334, CLEC16A, NR4A2, SHMT1, DNASE1L3, CREB1, SMAD3, MCL1, HLA-DQA1, PSMB9, HSPD1, HPRT1, ARHGEF3, TNIP1, NPY, IFIH1, EPCAM, LGALS9, TNFRSF1B, MYD88, VCAM1, CDH11, CD80, CD83, IRF3, BAX, CCR5, ELMO1, CRP, MTNR1B, ADORA2A, HGD, UBA1, COL2A1, CD14, SUOX, HMGB2, PADI6, HLA-DRA, MAPKAPK2, GATA3, RNASEH2B, CYBC1, SUMO1, A2M, LGALS2, GCH1, CCR6, GP1BB, C5, STING1, PTX3, CCL22, CFB, NFE2L2, TEK, BST1, IL12A, TPMT, IFNG, PRF1, TTC7A, CAV1, PIP4K2C, DUSP1, ATM, MMP2, IKBKB, SIRT1, IRF8, ALPP, ERBB3, TNXB, TERT, CXCL12, TNFRSF13C, STAT5B, GPSM3, STAT3, LCN2, BIRC5, IGF1, MMP10, NOTCH1, ITGAX, SAMHD1, DHFR, IREB2, TFRC, CCR8, XRCC1, IL20RB, TXNDC5, CHST11, MPO, ENO2, P2RX7, FCGRT, DDX41, HSPG2, PSORS1C1, IGF2, MATN1, OLAH, NGF, TNFRSF10A, TNF, RASGRP1, SALL3, MAPK1, PDCD1, TNFSF11, MS4A1, CCR2, ITGAM, SQSTM1, CYP1A2, CD69, TPO, PTPN11, PPARG, CCR1, SH2B3, CTLA4, TCF3, PPBP, COL11A2, FCAR, FOXO1, TNFSF12, WDFY4, CNDP2, KIR2DS2, HAVCR1, CYP1A1, STAT4, ALPL, PDE2A, COL1A1, RAG1, CASP8, IL17D, BMP4, COL9A1, POU3F1, LACC1, CD247, IL33, ANGPT2, NFKBIE, IL17RA, SOCS3, RARRES2, TNFRSF11A, ETS2, UBE2L3, MSH5, TNFRSF6B, PGR, USP50, CCL13, NTRK1, MMP1, CCN1, HTRA1, DPP4, IL7R, TH, MECP2, MMP3, IL21R, IL1B, GDF15, ITPA, S100A8, FADD, RBPJ, HAS2, ICOSLG, TNFRSF4, MICB, IL19, TAP1, PPP1CB, LBH, BDNF, CARD9, SLC26A2, ZFP36, JAK1, MMP13, CD1D, IFNGR1, APOH, ASPN, NLRC4, BGLAP, BLTP1, HLA-DRB5, CXCL2, KDR, LGALS3BP, AHR, SLAMF7, LBP, LRP5, IFNL1, IL1RAPL2, CALCRL, IL6, ITGA2, BACH2, MMP11, CAMP, VTN, INS, SYVN1, ATG5, LGALS1, HTR2A, IKBKE, NFKB1, H3C14, GDF5, TLR2, AIF1, CLU, NOS2, MDM2, TREM1, CCR3, AICDA, CD19, TNFSF13, HLA-C, CSK, CAST, ENPP1, COL9A3, FSTL1, VEGFC, MBL2, ICAM2, LGALS8, MTHFR, PLA2G4A, ENG, ADGRE5, TIMP1, TRPV1, CCL19, UBASH3A, GZMB, CCL11, JAM3, SULT1A3, CD81, AIM2, CD38, CDKN1A, FGFR2, TSBP1, ZNF627, WNT1, IL2RA, GZMA, TP53, BMP7, TAC1, LCE3B, CXCL9, PRG4, HAPLN1, TNFRSF25, CD59, STAT1, IGFBP3, FAS, GTF2I, LGALS3, SIGLEC1, GRN, TFR2, CXCR6, JUN, ADORA3, PIK3R1, IL3, THPO, PTGS1, TRAF2, CASP3, ANXA3, ATXN2, IL5, FCN3, MAPK8, IL10, IL1A, CXCL5, MMP14, PARP1, IL18RAP, BMP6, SELL, CCL26, IRF4, PRSS2, CD40, CFHR2, PPARA, SERPINA1, IL9, TNFRSF18, TSPO, LBR, IL1RAP, CXCR4, CD44, PRDM1, MTRR, MET, PRKCQ, ZNF354A, SUMO4, IRF1, EGR1, MIF, ALOX15, MACIR, IL13, HRH2, VWF, GPI, MVK, B3GNT2, SRF, CYP2C19, BMP5, ANKRD55, FGF1, PTHLH, CFH, ELN, IFI16, CXCL1, CCL7, COX5A, PTGS2, CIITA, TNFRSF9, CTSG, PHF19, ITGAL, TNFRSF12A, KIR2DL1, AHSG, TIE1, MMP12, COL1A2, MEFV, LPIN2, IL17A, TRAF1, CNR2, IL26, PTPRC, HAS1, STAT6, YDJC, CR2, CCL20, IL36RN, VDR, FASLG, CD70, MTHFD1, FCGR3B, KIF5A, BPI, DKK1, PRKCH, TNFAIP3, MAFB, RIPK2, MAP2K6, CYP2D6, BCL2, APOE, GHSR, ELMO2, CARD8, THBS1, HFE, TAP2, RUNX1, FADS1, TAPBP, TGFBR2, IL32, MRAP, B3GAT1, FGFR3, LCE3C, IL10RA, VTCN1, CSN1S1, IL6ST, ERAP1, IFNA1, GJB6, HLA-DPA1, SERPINC1, F13A1, IL12RB1, TBX1, PNP, IFNA2, TNFAIP6, CDK2, IL22RA1, CENPB, AR, FLNA, P4HA2, HLA-DQB1, RELB, RIPK1, PDGFRB, TXN, GSR, SFTPD, DEK, IL23R, PXK, PRTN3, FAM167A, IL17F, TRAF3IP2, COMP, AGER, IL1RN, CXCL13, CEBPB, RAD51B, IL38, TLR5, CCL2, PLCL2, ADAM17, TGFA, CP, ANXA1, IL24, AFF3, MMP9, IL36R, HMOX1, TLR6, BMP2, SLC22A4, GSTP1, NOS1, TRPV4, PLAUR, CSF1, FRG2C, SPARC, C5AR1, COL9A2, HLA-DQB2, ANGPTL4, ELANE, ADA, ACTA2, CD276, ALOX5, CFLAR, NOD2, OSM, IGF1R, C4A, CAT, CD274, GGT1, TYR, ENO1, FN1, TNFRSF17, JAK3, FCRL3, COL5A1, CASP10, AIRE, HLA-G, COL11A1, B2M, SUPT20H, COL10A1, DNASE2, CYP21A2, TLR1, HLA-DRB1, CCL21, CD28, ACP1, HJV, ITGB2, MMP19, ARID5B, CALCR, GGH, ADAMTS4, FCGR2A, TNFSF15, REL, FPR2, LILRB1, ICAM3, LCK, GBA1, MMP15, ADAMTS12, IDO1, CD22, COG6, FGFR1, PPP3CA, MB, DCN, IL2, CALR, HSPA4, ABCB1, FCGR2B, SELP, RO60, TDRKH, ESR2, RAB27A, S100A12, FOLR2, IL12B, TGIF1, PLB1, ITGAV, ICAM1, VIPR1, BTNL2, MMP17, LRRK2, S100A4, ACE, ALB, DHODH, IL37, GAST, RNASE3, CARD14, CD58, MICA, RAG2, ADAD1, SELE, CYP19A1, TLR9, HIF1A, IL18R1, ADRB3, TNFSF14, PPIA, SOD1, IL7, LIN54, ANXA2, WIPF1, GSTT1, CRH, FOS, CD163, TNFRSF10B, SYK, FCGR3A, APOB, PLAT, FLT1, NR3C1, SLC19A1, CSF3, MYC, PRDX5, TGFB2, NPPB, HAVCR2, INPP5E, VAV1, MMP7, HDAC1, IL1R1, NFATC1, CTSL, XDH, ADAMTS5, CD55, SERPINA3, H2AC18, TAC3, SHBG, IL15RA, CCL18, IL27, MAP2K4, OPRM1, CX3CR1, FBN1, DNASE1, IRAK4, IL11, CA2, CTSK, ERAP2, ADAM15, CXCL11, TLR7, GOLGB1, IL17B, PGF, DCLRE1C, EEF1A1, SAA2, CHRM3, TNFRSF13B, CSF1R, TIMP3, KIR2DL2, PRKCB, IRF5, SDC3, APOA1, ITGA5, S100A9, GPT, LIF, LECT2, HLA-DMB, EGF, LTA, KLF12, PTH, IL15, TNPO3, SIAE, PIK3CG, TTR, PDGFB, ANXA5, BTK, FCGR1A, LTBR, IL21, HAMP, ANPEP, SPP1, CD2, CASP7, DDR2, CD27, REN, GNAS, CCN2, CST3, IL6R, ITGA4, CXCR5, IKBKG, GSTM1, CCL4, NAT2, TREX1, CXCR3, ESR1, PADI2, IGFBP1, ACAN, NOTCH4, HLA-DRB4, TLR3, GHRL, CCL5, BTLA, MAPK14, RFC1, TNFSF10, PTPN2, LRBA, DNTT, CALCA, VEGFA, NOD1, IL16, SSB, TIMP2, CD79A, KITLG, ANGPT1, TAGAP, FGF2, CD36, FLNB, CCL17, IL10RB, SAA1, HSPA5, RAC1, ASAH1, FCN2, HLA-DPB1, KLRC1, IL33R, APOM, CD68, PTEN, ARL15, F5, SAAL1, ADAMTS7, GUSB, FPGS, ADRB2, ZNF774, SOD2
Column: 12906_2023_4315_MOESM1_ESM.xlsx-GeneCards-ave-1012_pathogenic_genes_with_relevance_scores_greater_than_the_average_of_pathogenic_genes_form_GeneCards
Caption: Potential RA-related pathogenic genes were identified using the GeneCards and DisGeNET databases. **1**  Additional file 1

Genes (1612): ABCC8, KCNN4, DHODH, NR4A2, SPTLC1, RRM1, KDM4B, WRN, NDUFB3, USP47, NDUFAF3, PHGDH, MTNR1B, DAPK3, PRKCH, IKBKB, GSTM1, CASP3, QDPR, IDO1, TMPRSS4, ESRRA, PSMA4, KDM4A, PRKAB2, POLI, GLI1, PTPN1, CYP26B1, EPHB4, EBP, PTPN7, RET, EPHA2, F2R, PSMD3, RNPEP, UQCRC1, NMBR, AR, SHBG, PLK1, CSF1R, ALPL, GRM4, LIPE, PLG, NR1H3, NR1I2, PSMD1, MARS1, B4GALT1, EGLN1, CDC42, KLK6, CTRB1, DUSP1, PTPRC, PDK3, CACNA1G, MMP7, NSD2, AKR1B1, SLC1A3, ECE1, MC1R, NDUFS7, OPRM1, MGMT, TLR1, CISD1, AKT2, FPR2, VHL, RARA, PDE10A, PSMA6, PIM2, AHR, STK11, CYP1A2, MC5R, PSMB3, GABBR1, ELAVL3, CASP5, CTDSP1, MAP2K1, SLC18A1, OXTR, NMT1, ERCC5, SCN8A, ANTXR2, GABRQ, TRPC1, TTR, ACE, PTGES, PTPRA, MAN2A1, NDUFA1, LPAR2, BRPF1, HTR2A, CACNA1C, PDE4A, HSD17B14, ESR1, HEXA, CASP6, ADAMTS5, F2RL1, PPARD, SQLE, ERCC4, COPS5, CHRNA4, PTPN5, AKR1C1, GYS1, KYAT3, FTO, LOXL3, G6PC1, CES2, HSP90AB1, HAO1, SLC5A2, KIF20A, DRD5, BRPF3, HTR5A, HLCS, FAAH2, RXRB, DTYMK, RPS6KA3, NOS1, SLC22A12, NPEPPS, CRHR1, PASK, SKP1, CSNK1D, APAF1, BAZ2B, NCOA3, CA6, ROCK1, CHRM4, CPT1A, SLC22A1, BTK, PIK3C2G, CHIT1, PBRM1, QRFPR, BRD4, MMP9, PTPRF, SFN, SPPL2A, EPHA1, ABAT, PLAA, KCNMA1, ATIC, TACR2, C1R, HGFAC, XPNPEP2, GAD2, PLA2G2A, RXRG, FOS, DHCR7, RCOR1, MAGI3, ADH1C, KLK8, SDHB, PTGFR, CAMK2B, SMPD1, MAPK10, NDUFAB1, GFER, AURKA, ZAP70, CXCL8, CA2, RORA, CTSA, SLCO2A1, PKN2, PTPN11, LYPLA2, SLC28A3, CACNA1D, HPRT1, MST1R, RUVBL1, LIPG, HTR6, PDK1, PSMC5, TRPA1, SENP7, HDAC4, CA12, FGB, CRACR2A, TDP2, TNKS, CACNA1A, EPHX2, NPY2R, ADRA2B, RPS6KB2, SCN4A, CXCR3, SUMO1, EPX, ACMSD, MITF, PLA2G6, CCR5, PTGER1, LCN2, PSMB4, PTGS1, NPFFR1, GCGR, TRPV4, CASP8, FYN, MMP3, NR1H4, ALDH1A1, PTK2, KDM4D, ADRA1B, S1PR4, GRIN1, WEE1, TMIGD3, MELK, GNRHR, ACR, CAPN1, CREB1, MMP17, FGF1, FABP2, ITGB7, HPSE, BRSK2, LGALS9, CBR1, DYRK3, SSTR2, GRIK3, PPIA, HSD11B1, PIN4, GPR84, STAT3, CASP10, KCNJ1, LSS, SLCO4C1, APEX1, PDK4, TRPC6, CACNA1B, CYP2B6, FEN1, EIF4H, BAZ2A, FUCA1, FUT4, PTPN13, CAMK2D, CNR1, PARP15, MPO, SCN2A, MRGPRX1, SLC47A2, KCND3, YES1, CCKBR, TAS1R3, MAP2K2, ADORA3, SRPK2, PRKG1, NDUFC1, TOP2A, DRD4, NOS2, CYP2D6, PTPRE, LGALS7, FLT1, HSD17B2, AMPD2, ALDH1A2, FGFR3, SELP, LPAR5, OGFRL1, PDE5A, ST3GAL1, GABRG2, SAE1, MAX, P2RY10, GPHN, CASP9, GABRA3, TGM3, KCNA4, TRPM8, PSMB7, UBE2B, UQCRB, HSP90B1, ICMT, GSTA1, TAOK1, PPM1B, DCLK2, EDNRA, TYMP, SCN5A, DLG4, INMT, TAS1R2, GPBAR1, BMP1, TNNT2, NDUFA8, MMP11, PSMA8, GRM7, PTK6, NAAA, HTR1D, F3, ADSS2, KDM2A, CYP2C9, PLK4, REV1, NOX1, P2RY12, HNF4A, NR4A1, NR0B1, TNNI3, PIK3CA, DHFR, GSK3B, PDCD4, DUSP22, ADH1B, SEM1, HRH2, PLA2G5, GRIK1, NDUFB11, AGTR2, MTAP, EPHA5, CTSV, DAGLA, PRKD2, TRPV1, AREG, AOC3, GABRR1, NOD2, GPR142, TLR2, CHRNB2, STK38L, PSMA5, RYR2, PDE2A, ADORA2A, HSPD1, MAP2, SMAD3, NDUFAF4, DYRK1A, FGR, PPP5C, PABPC1, TYK2, PADI2, ADRA1A, KCNK3, PRMT6, SREBF2, HCK, ADAM12, DDAH1, PPIG, CSNK1G3, ITGB2, MSR1, NDUFS5, PCNA, GPR183, BCL2L2, SPHK2, NLRP1, MAP3K5, HTR2C, KCNH3, MAPKAPK2, PLA2G4B, GNB1, PTGER3, ATP6V1B1, PPIB, CLK1, LYPLA1, PTPRB, FABP4, IGF2R, ACE2, KDR, CLK3, SLC1A2, GLUL, LIMK2, JAK1, HDAC11, HK1, IGFBP4, PADI1, NQO1, KLK7, CPB2, GRM1, CA1, PFKFB3, CYP27B1, CCNA2, DNM1, BHMT2, PAOX, NOX4, GALR1, CSK, FABP3, EBPL, KDM6B, XPNPEP1, TH, HCRTR2, TGFBR1, GFPT1, AKR1B10, CDK5R1, UBE2I, MBD2, NDUFAF2, EGFR, PTPN2, CCND3, TDP1, HDAC2, LIG1, PHF8, LOXL4, ALPG, TUBB3, PDGFRB, NPFFR2, ANPEP, DGAT1, PRKCQ, SGK1, SLC16A1, EPHB1, GNG2, SLC6A13, NAT1, PRKCZ, FABP1, SLC9A1, NDUFB7, PAK1, SMO, CXCR1, ADA, CAMK1G, PLAUR, PTPRO, THRB, TK1, PDE4D, UGCG, RNASE1, RAB7A, PLA2G2D, WDR5, EEF2K, MMP10, TRPC3, NDUFB1, LARS1, ACP3, CETP, FFAR1, RPA1, CXCR2, CYP2C18, PBK, GPR55, SLC1A5, TYR, NISCH, USP7, ATP5F1A, GPER1, GLRB, PRKCI, NDUFS2, RGS4, RXFP1, SPTLC2, PDK2, EPHA4, HDAC7, PTPN12, LPAR6, EPHA3, JUN, GNAO1, LPAR1, HSD17B1, HSP90AA1, CSNK1G2, SLC22A3, NDUFB10, ADAM17, SNCA, TACR1, YARS1, IGFBP2, GNPAT, GLRA3, SPHK1, BMX, ACHE, SAT1, RPS6KB1, GPR34, SLC6A1, TSSK2, ELOB, ADIPOR1, LDHB, LHCGR, NDUFC2, HTR7, GRIK2, PPP1CC, CDC25A, IGFBP6, AKR1C2, ALOX15B, SLC10A2, CDC42BPA, AKR1A1, SLC18A3, SENP8, ATF1, PSMD13, F2, GABRA1, APP, PGA5, STK17B, ANO1, AKR1C4, POLB, PSMB2, NMUR1, KCNN1, MAP3K8, ADRA2C, MC3R, PTGIR, IGFBP5, METAP2, PSMA3, TAOK3, PRKAG1, TMEM97, SLC1A1, GUSB, MAP3K14, ALOX15, PPP1CA, ANXA5, TLR4, HPGDS, ALOX12, RIPK1, PIK3CB, PNP, PRKCB, CDK1, SCNN1A, CAT, DDO, SLC22A10, MYLK, TTK, NDUFB9, PSMC3, ROCK2, DUSP10, ADH7, ALPI, PSMB10, PADI4, ITGB1, NPC1, CXCL12, DMPK, GNAI3, CYCS, MMP2, CTSB, ERAP2, CYP2J2, AKR1C3, MAPK3, CDK5, GRK2, PIK3C2A, CAPNS1, DBF4, PDF, SPR, CES1, TNF, AHCY, ELOC, HRH1, IDE, STAMBP, ALK, RARG, INPPL1, NDUFA10, TGM1, DNMT1, MET, VEGFA, SETD7, GLI2, CPT1B, CYP1A1, TRAP1, CHRM2, OXER1, CMA1, PADI3, NDUFS8, CPA3, HTR3A, CERT1, TUBB, CA14, NPBWR1, PLCG1, ABCB1, PRCP, ECE2, ERG, CNOT7, MGLL, PHLPP2, VCP, LTA4H, ADCY10, PREP, PLA2G7, BRS3, SERPINE1, CHAT, HSD17B3, GRIN2A, LYZ, CYP17A1, MAP3K19, PIM1, CA13, ADAM33, GRK3, MMEL1, CCR9, MB, P4HTM, HRH3, LIPA, IGFBP3, SLC18A2, PSMB11, NUAK1, ABCC1, MTOR, PLA2G10, ARG1, CYP2A6, PRSS1, UHRF1, PTGR1, NEU3, CTRC, TERT, COQ8B, KLK5, RAPGEF4, SELE, DAO, HTR2B, HCN4, CCKAR, DAPK2, HTT, PIK3CG, CD69, RAD52, PLEC, MAPK8, CEL, CYP19A1, PLAU, MPEG1, KDM7A, MT-ND6, P2RY14, TMPRSS11D, FNTA, CHRNA1, CAMKK2, S100B, SLC9A2, MERTK, BCL2L1, TLR9, FPR1, ADCY5, IMPDH2, BACE1, MT-ND2, GPR18, LAP3, HCAR3, GHSR, UBE2D3, MT-ND3, MAP3K11, CFD, ATP5F1C, STS, KCNN2, EHMT2, SLC22A5, PTPRCAP, LCK, KCNA6, FCER2, NR0B2, TGM2, DCTPP1, MAOA, AOC2, PIM3, PDE3B, PHOSPHO1, BCL2A1, CYP11B1, PDPK1, CSNK1E, MDH2, ELANE, SLC5A1, PDGFRA, PSMD14, HTR1A, CYP2C8, PDE8B, CTRB2, MMP8, EIF4A3, MAPK9, CA7, SIGMAR1, RPS27, CHEK2, GC, TSPO, KDM6A, EPHA7, SLC6A3, RAF1, LIMK1, DPP4, GAPDH, F11, CPB1, SLC7A11, PLA2G2C, PSMC2, TEK, MMP14, MMP1, PARP1, PTGS2, NPPA, SHH, ELAVL1, RPS6KA5, SSTR1, COXFA4, KCNQ3, SOAT2, EIF2AK3, CASP4, LNPEP, LGALS1, S1PR2, MC4R, F9, ODC1, PTP4A3, AKT1, TUBB1, TOP2B, ERCC1, MCL1, PRKDC, NTRK1, SGMS2, PAM, SCD, SLC6A9, CHRNA5, NDUFA6, ATG4B, CA4, KLK2, GABBR2, POLL, DUSP3, SLC29A1, CSNK2A2, PKN1, KDM5B, MT-ND4, HRH4, F10, HTR1E, HDAC9, PIR, GCLC, CYSLTR2, INSR, LPAR4, HMGCR, TRHR, CCR8, ERBB2, FGFR1, STIM2, P4HA1, CYP3A7, EGLN3, PTGER2, CNR2, CHRM5, GABRA6, IL2, BRD3, P2RX1, NEK6, CSNK2A1, PIK3CD, SCN3A, GABRB1, F13A1, CSNK1A1, CYP3A4, EIF4A1, CTSH, BRD2, CCR4, LPAR3, LTB4R, FGF2, PAFAH1B2, PARP3, CA5A, C9, NCOR2, LPL, CACNA1S, ADRB1, PIK3C2B, GRM5, PSMB1, MT-ND4L, CBX7, PSMB5, LDLR, FLT3, GRK5, TNNC1, ADRB2, EIF2AK1, ADAM10, MMP15, PRTN3, CDC7, HMGB1, POLA1, DRD2, SLC22A11, MDM4, MPI, KCNA1, TUBA4A, BLK, PAK4, CDK9, GAA, SYK, PRKCG, HDAC10, CD38, ITGAL, P2RX3, CRYAB, KIF20B, NDUFB5, PSMD6, CTSK, AMPD3, ADRA2A, NDUFB4, ADH1A, CHRNG, KCNH2, ENPP3, DRD1, NDUFA7, ABL1, PTPRG, NLRP3, PRKX, GRIN2B, SMARCA4, DYRK2, NDUFS6, SI, MCOLN3, CDC25B, GSK3A, TACR3, ALDH1A3, FOLH1, CHRM1, ADORA2B, ESRRG, NCEH1, ESRRB, SLC22A7, XIAP, KCNA3, UCHL1, RARB, NDUFA3, PARP16, KLKB1, TBXA2R, SLC6A4, GCK, PGD, FNTB, EDNRB, RBBP9, NDUFB8, SRC, TXK, OPRK1, PRMT1, ABCC2, CA5B, POLK, GSTK1, KLK3, HSD17B10, SLC5A4, CA3, APLNR, AMPD1, MME, HKDC1, CHIA, IL1B, FDFT1, HAAO, NCOA1, TAAR5, HTR1F, NOS3, NMUR2, KDM4E, PSMA7, CASP1, TGM6, MAPK1, NT5E, CCR6, MAP3K7, PRKCA, IRAK4, POLH, UPP1, KCNB1, CFTR, HSPA5, EPHB3, CBS, PGF, MMP13, MT-ND5, MAPK14, NAALAD2, GLRA2, HRAS, CYP26A1, FDPS, ITGA4, CDK8, ACER2, BACE2, DBH, MAP2K6, GGH, AMY2A, NDUFS1, VDR, ADRA1D, KLK14, OPRD1, PLA2G1B, ADCY1, CYP1B1, BCL2, RAD51, GABRB2, LY96, ATAD2, TLR7, DUT, CHEK1, ABCC9, GLTP, MPL, MAOB, EPAS1, ERAP1, AVPR1A, PSMD11, MBL2, NDUFV1, LYN, ESR2, SCN9A, KCNA7, CTSD, CXCR5, ICAM1, PSMD2, SORD, PSMA1, XPO1, SRPK1, PRKG2, PPOX, TXNRD1, PTGER4, ST6GAL1, HDAC5, AGPAT2, ADIPOR2, CHRNA9, CELA1, PSMA2, LOXL2, NOTCH1, CDK4, EPHB2, FAP, CAPN2, LGMN, PYGL, GRIA1, PRKAB1, CCR2, PDE3A, TLR8, SLC6A2, MAP3K9, SSTR3, CREBBP, L3MBTL3, CALM1, CYP27A1, BHMT, ENPP2, DPP7, GABRA5, CTSC, NAMPT, HASPIN, AVPR2, KYAT1, CYP24A1, KCNK9, SIRT3, GDA, TRPM2, ADRM1, NDUFV2, TAS2R14, KAT8, NOTUM, BDKRB1, TOP1, PTK2B, SLC16A7, SLC5A7, CD81, GPR17, ATP1B2, BRAF, PER2, PDE1A, KDM1B, S1PR5, PARP2, KMO, FGFR2, GRPR, PSMD8, CYP2C19, S1PR1, KAT2A, IL6ST, GSTO1, NDUFS3, SERPINH1, EZR, BTN3A1, SLC2A1, RRM2, ERBB3, NR1H2, HDAC6, HSPA1A, KCNJ11, DPP9, KCNN3, LIPC, ALOX5AP, KIT, SLC27A1, CCND1, PTPN6, NDUFS4, LRP6, DPYD, MBTPS1, KISS1R, CLK2, PSMD4, KDM5A, GLS, AXL, BBOX1, HCN2, CCL5, PTGDR, PI4KB, RCE1, ADCYAP1R1, MALT1, YWHAG, GRM2, PGAM1, ATP1A1, SMPD2, ATP5F1B, OPRL1, KDM1A, TMPRSS15, SRD5A2, GLA, PRMT8, SIRT2, REN, TP53BP1, PARP14, PRKAA1, PLA2G2E, RASGRP3, CYSLTR1, CLK4, RHOA, PSMC6, MT-ND1, PPM1A, CA9, PARP10, ABHD6, HCN3, FUT7, APOBEC3A, G6PD, PGR, PGM1, SSTR5, XPA, S1PR3, ALOX5, PDE1B, CCR1, ATP12A, CAMK2A, UBLCP1, PTGDR2, TAS2R31, NEK2, KIF11, PYGM, MMP16, HCN1, GABRA2, GGPS1, GBA1, COXFA4L2, SLC12A5, KCNA5, PNMT, MEP1B, SENP1, KDM2B, NFE2L2, PRSS3, KMT5A, TCF4, NPC1L1, LTB4R2, EP300, HIF1AN, FSHR, CHRNB4, USP5, F12, MKNK2, ASAH1, CYP51A1, ADRB3, NDUFB6, ATP1A3, HDAC1, DNPEP, SLCO2B1, GRIN3A, GPR139, SSTR4, NDUFB2, NDUFA5, ALDH5A1, RXRA, GRM6, JAK2, ACP1, PRNP, SERPINA6, CACNB1, TPI1, MKNK1, NR5A1, PTAFR, ALOXE3, PDE7A, MDH1, SENP2, PON1, HPGD, SIRT1, TAB1, THRA, IDH1, CTSL, TGFBR2, ERN1, BDKRB2, NFKB1, CDC25C, NDUFA2, PTGES2, CASR, PSMD7, UBE2N, BCAT2, UNG, PTPN9, HTR1B, DYRK1B, KCNK2, FABP7, PPID, CPT2, METAP1, CYP4A11, PFKFB4, LGALS8, TK2, SORT1, IARS1, HCRTR1, KAT2B, ADORA1, RPS6KA2, PGGT1B, BRD9, TAS1R1, HTR4, TYMS, EPHX1, SLC15A1, GABRD, P4HB, SLC6A5, SELL, MAPT, SLC22A2, CDC45, GNAI1, LOX, SOAT1, HMOX1, KEAP1, CHRNB1, ITK, RBP4, ADAM9, RELA, KCNA2, NOD1, NDUFA13, SLC5A11, PAX8, NDUFA11, TPSAB1, FCGR1A, CHRND, TNK2, AGTR1, FOXO1, SRD5A1, PDE9A, CTH, SLC13A5, TAAR1, UQCRH, MCHR1, NNMT, PIK3R1, HK2, CDK2, HIF1A, HSD11B2, PLCG2, GLB1, CHRNA7, GABRB3, RAC1, SLC16A3, CTSF, BCHE, PPME1, HSPA8, GSR, TRPC7, MMP26, TBXAS1, HCAR2, ALDH2, ADH5, CSNK2B, IL6, ST3GAL3, MIF, CDK3, LRRK2, BRD1, PLA2G4A, PIN1, MCHR2, PPARA, ENPEP, NDUFA9, POLR1A, PSMB8, NUDT1, KDM4C, PTPRS, TDO2, UBA2, XBP1, CHRNA10, PRKCE, SLC22A6, FAAH, APOBEC3G, CCL2, RASGRP1, DNMT3A, RGS17, MMP25, CTSS, NDUFAF1, SMARCA2, IMPDH1, NFKBIA, PDE1C, SLC7A5, ABCG2, BAD, DAPK1, GLO1, MPG, WNT3A, EPOR, NRAS, STAT1, GRIK5, CACNA2D1, GRK6, KAT5, KYNU, P2RX4, NPY5R, AMY1A, MAPK7, CPA1, PRKD1, TNFRSF1A, DPP8, CD22, UGT1A1, PTPN14, KLK4, GBA2, FLT4, NR1D1, SLC22A8, NEU4, USP4, HDAC8, CYP3A43, CASP7, CHRNA3, DNTT, RORC, F7, FABP5, LDHA, CTSG, PLAT, SLC47A1, IKBKG, NR1I3, MAG, CDC14A, IGF1R, KLF5, TP53, TSHR, PDE4B, AADAT, LGALS3, ADK, CDK6, XDH, EPHA6, C3AR1, RNASEH1, HSPE1, CYP4F2, ADAMTS4, IGFBP1, QPCT, SLC37A4, TRPV3, LGALS4, GPR174, C5AR1, NQO2, EPHB6, GABRA4, EPHA8, SGMS1, NCOR1, NDUFV3, RCOR3, CYP11B2, TRPM5, GPR88, CD274, ATP1B1, MAN2B1, SLC6A11, FFAR4, ALB, NEK1, TNKS2, MPC2, MDM2, FADS1, POLM, SLC12A2, PCSK7, TTL, JAK3, SLC27A4, PSMB6, TYRO3, CARM1, MGAM, COMT, NR3C1, KDM5C, NR3C2, CHRM3, AGER, HDAC3, PSMC4, GRM3, PDE11A, ALDH3A1, MLYCD, SLC25A20, CHRNA2, KDM3A, ALDH1B1, NR5A2, PSMD12, MAN1B1, NDUFA12, STAT6, ERBB4, PMM2, PDE4C, MLNR, SLC6A7, CTBP2, MAP4K4, SIRT5, MTNR1A, GRIA4, UGT2B7, P2RX7, DRD3, PSMC1, AKT3, PTPN22, UTS2R, AURKB, PRKCD, MYOC, EIF4E, FKBP1A, PPARG, SLC10A1, GSTM2, GPR35, SCN10A, ATP1A4, SENP6, SLC28A2, TPMT, MMP12, CHUK, KLK1, PRF1, BCAT1
Column: 12906_2023_4315_MOESM6_ESM.xlsx-Sheet1-1666_targets_after_removing_duplicate_target_genes
Caption: To further explore the potential therapeutic mechanism of HGWD in RA, 1**6**  Additional file 6

Paper: PMC10759359 (part 1 of 2)
